Paper: PMC4277466
Gene lists read by software from the paper's tables and supplementary files (Rummagene). Names were converted to human gene symbols, whatever the organism studied; row order is not kept.

Column: pone.0116169.s002.docx-0-Unnamed_1
Caption: concordance rate was 100.00%. S1 Table list all genes included in the sub-pathway while **S2 Table**  Table. List of sub-pathways and genes included in each sub-pathway for ARTP analysis. (DOCX)  Click here for additional data file
Genes (151): AKT1, AR, BMP1, BMP2, BMP4, BMPR1A, BMPR1B, BMPR2, CXCL8, CXCR2, CYP19A1, DUSP1, DUSP2, DUSP4, DUSP6, DUSP7, EGFR, EGR2, EIF4E, EIF4EBP2, EIF4EBP3, EPX, ESR1, ESR2, FLT1, GDF10, HIF1A, IFNG, IFNGR1, IFNGR2, IGF1, IGF1R, IKBKB, IL10, IL15, IL17A, IL1A, IL1B, IL1RN, IL2, IL23R, IL2RA, IL3, IL4, IL6, IL6R, IRF1, IRF2, IRF3, IRF4, IRF5, IRF6, IRF7, IRF8, IRF9, IRGM, IRS1, IRS2, JAK1, JAK2, JUN, JUNB, KDR, MAP2K1, MAP3K1, MAP3K10, MAP3K11, MAP3K2, MAP3K3, MAP3K7, MAP3K9, MAPK1, MAPK12, MAPK14, MAPK3, MAPK8, MMP1, MMP3, MMP7, MMP9, MPO, MSRB1, MSTN, NFAM1, NFAT5, NFKB1, NFKB2, NFKBIA, NOS2, PDGFB, PDK1, PDK2, PIK3CA, PIK3CB, PIK3CG, PPARG, PRKAA1, PRKAA2, PRKAB1, PRKAB2, PRKAG2, PTEN, RAF1, RPS6KA1, RPS6KA2, RPS6KB1, RPS6KB2, RUNX1, RUNX2, RUNX3, SELENOH, SELENON, SELENOP, SELENOS, SELENOW, SLC2A4, SMAD1, SMAD2, SMAD3, SMAD4, SMAD7, SOCS1, SOCS2, SOD1, SOD2, STAT1, STAT2, STAT3, STAT4, STAT5A, STAT5B, STAT6, STK11, TCF7L2, TERT, TGFB1, TGFBR1, TLR2, TLR3, TLR4, TNF, TNFRSF1A, TRAF2, TSC1, TSC2, TXNRD1, TXNRD2, TXNRD3, TYK2, VDR, VEGFA
